Paper: PMC9019352
Gene lists read by software from the paper's tables and supplementary files (Rummagene). Names were converted to human gene symbols, whatever the organism studied; row order is not kept.

Column: DataSheet1.xlsx-Supplementary_Table_1-Supplementary_Table_1
Caption: Click here for additional data file
Genes (24): CALM1, CALM2, CALM3, CALML3, CALML4, CALML5, CALML6, G6PC1, G6PC2, G6PC3, GCK, GYS1, GYS2, PHKB, PHKG1, PHKG2, PRKACA, PRKACB, PRKACG, PYGB, PYGL, PYGM, SLC2A1, SLC2A2

Column: DataSheet1.xlsx-Supplementary_Table_2-Unnamed_12
Caption: Click here for additional data file
Genes (22): CALM1, CALM3, CALML3, CALML4, CALML6, G6PC1, G6PC2, G6PC3, GCK, GYS1, GYS2, PHKB, PHKG1, PHKG2, PRKACA, PRKACB, PRKACG, PYGB, PYGL, PYGM, SLC2A1, SLC2A2

Column: DataSheet1.xlsx-Supplementary_Table_3-Unnamed_1
Caption: Click here for additional data file
Genes (7): CALM3, GCK, GYS2, PHKB, PYGL, PYGM, SLC2A1

Column: fgene-13-830445.nxml--Gene
Caption: genes were not associated with PDFF after Bonferroni correction (corrected p value > 0.05, **Table 4**)  Burden test of rare SNPs in glycogen metabolism pathwayCALM1CALM2CALM3CALML3CALML4CALML5CALML6G6PCG6PC2G6PC3GCKGYS1GYS2PHKBPHKG1PHKG2PRKACAPRKACBPYGBPYGLPYGMSLC2A1SLC2A2
Genes (23): CALM1, CALM2, CALM3, CALML3, CALML4, CALML5, CALML6, G6PC1, G6PC2, G6PC3, GCK, GYS1, GYS2, PHKB, PHKG1, PHKG2, PRKACA, PRKACB, PYGB, PYGL, PYGM, SLC2A1, SLC2A2
